Paper: PMC8479788 (part 3 of 4)
Gene lists read by software from the paper's tables and supplementary files (Rummagene). Names were converted to human gene symbols, whatever the organism studied; row order is not kept.

Column: mmc2.xlsx-Table_S1-paleturquoise
Genes (99): ABCA1, ADAM19, ADAMTS12, ALCAM, ANKRD1, AP2B1, APBB2, APOBEC2, ARL10, ATP8B1, B3GALT2, BTBD3, CCBE1, CCDC85A, CCK, CD274, CDA, CDC42EP2, CDK7, CLUL1, CPA3, CRAT, CSMD3, DBN1, DPCD, EBPL, EDIL3, EDN1, ELAVL2, ERCC2, FADS3, FBN2, FCF1, FIBIN, G0S2, GPC6, H2BC5, H4C8, HBEGF, HSD11B1, IFFO2, JPH2, KLF5, LAMC1, LIPH, LRFN5, LRRC17, LRRC32, MACROH2A2, MALL, MAPKAP1, MB21D2, MCU, MEAK7, MEIS2, METTL22, NEK11, NGF, NMNAT2, OXTR, PBX1, PCDHB11, PCDHB14, PCDHB3, PFDN1, PLAT, PPARG, PSG3, PSG5, PSG6, PSMD2, RAB27B, RARB, RCAN2, RGS4, SERPINB7, SHC3, SLC13A4, SLC2A12, SORCS2, SPRED3, STMN2, TGFB2, THG1L, TIMP4, TLE4, TNFSF18, TNNC1, TRHDE, TSC22D2, TUBB1, TUBB3, TUBB6, UTS2, VWCE, WNK4, WTIP, ZBTB18, ZDHHC7

Column: mmc2.xlsx-Table_S1-cyan
Genes (342): ABCA5, ABCF1, ABI1, ACVR2B, ADAR, ADGRA3, ADIPOR2, AEBP2, AIP, ANKRD12, ANKRD36, ANKRD54, ANO2, APH1A, APOLD1, APPBP2, ARHGAP42, ARNT, ASB7, ATG14, ATP8B2, B3GLCT, BAG6, BBS1, BCAN, BRAT1, BRD2, C21orf91, CABLES1, CAMSAP2, CAND1, CAPN7, CASP9, CAVIN4, CBFA2T2, CBX5, CCDC3, CCDC66, CCDC77, CCDC82, CDK2AP2, CDK5RAP1, CDKN1B, CECR2, CEP57, CERK, CHCT1, CHD1, CHMP2B, CHTOP, CIART, CLPX, CNOT6, COMMD5, COX11, CRABP1, CREBZF, CRTC2, CRY1, CSNK2B, CTTN, DAP3, DCAF10, DCAF12L1, DCP2, DDIAS, DDX17, DDX59, DENND4B, DHX16, DIPK1C, DNAAF5, DNAI7, DNAJC16, DNM1L, DPYSL5, DSTYK, DXO, DYRK1A, EHMT2, EIF3L, ELK4, EMSY, ENOSF1, ENSA, ERC1, ERFE, ERG, ESX1, ETFRF1, ETNK1, EXO5, FADD, FAM76B, FEM1C, FKBPL, FNDC10, GAB1, GALNT14, GAN, GATAD2B, GCAT, GNL1, GON4L, GPANK1, GPATCH4, GPBAR1, GPR27, GTF2H4, GTPBP1, GXYLT1, H2AC17, HAPLN2, HDGF, HEATR3, HEATR6, HMGCR, HMGCS1, HMGN5, HMX1, HNRNPA1, HOOK1, HOXC4, HOXC9, IGFBPL1, IL17D, IL17RB, ILF2, INTS1, INTS13, INTS7, IQCE, IRX2, ISG20L2, ISOC1, JOSD1, JPH3, JRKL, KANSL3, KCNJ4, KCNQ2, KCNQ5, KDM5B, KHDC4, KIF21A, KIF26A, KRAS, LAMTOR2, LCLAT1, LMO3, LPGAT1, LTAP1, LTO1, MAFB, MBD6, MDC1, MED13, MEF2D, MEX3A, MIB1, MICALL1, MPG, MRPL24, MRPS21, MRPS35, MRPS5, MSTO1, MTA3, MTMR2, MTURN, NAPG, NCBP3, NCOA6, NDRG3, NDUFA9, NDUFV1, NEURL1B, NFATC1, NFKBIL1, NFX1, NKX2-3, NMRK2, NRDE2, NSUN4, NUCKS1, NUDT3, OTUD1, OTUD3, OTX1, OXNAD1, P2RY2, PAPOLG, PAXBP1, PCF11, PDE9A, PER3, PEX26, PFKFB2, PGBD1, PHC1, PHF20, PICK1, PITPNM1, PKN3, PLCL2, PMVK, POGK, POLR2A, POLR2F, PPFIA1, PPM1D, PPP1R14A, PPP2R2C, PPP4R3B, PRCC, PRDM7, PRPF3, PRRC2A, PSMC1, PTTG1IP, PYGO2, QTRT2, RALBP1, RALYL, RAP1GAP, RBAK, RBBP5, RBM39, RBM4B, RCOR3, REEP1, RELT, RFC1, RFX3, RGP1, RIT1, RLN2, RNF38, RNFT1, RPRD2, SAXO6, SELENOT, SETMAR, SF3B4, SLC10A4, SLC1A6, SLC35E3, SLC38A3, SLC3A2, SLC7A5, SLCO4C1, SMARCA5, SMCO3, SMG5, SMG8, SMUG1, SNRNP200, SNRPC, SOX6, SP4, SPEN, SPNS1, SSR2, STARD10, STK38L, STT3B, SYK, SYT11, TADA1, TAF11, TAF4B, TASOR2, TBX15, TBX19, TEX261, THAP12, TIMM17A, TLK2, TMCC3, TMCO1, TMEM79, TOMM22, TOP3B, TPH2, TPM3, TRAF5, TRDMT1, TRIM26, TRIM37, TSC1, TTC7B, TTYH3, TUB, TUBD1, TULP3, UAP1L1, UBAP2L, UBE2Q1, UBE4B, UBQLN4, UCK1, UNC13B, USP14, USP32, USP38, VARS1, VCPKMT, VGLL4, VPS35, WBP11, WDCP, WDPCP, WDR48, WIPI2, YOD1, YY1AP1, ZBTB17, ZBTB24, ZBTB37, ZBTB5, ZC3H4, ZCCHC14, ZCCHC7, ZKSCAN3, ZKSCAN4, ZKSCAN8, ZNF10, ZNF12, ZNF141, ZNF165, ZNF197, ZNF2, ZNF248, ZNF281, ZNF514, ZNF519, ZNF554, ZNF721, ZNF783, ZNF79, ZSCAN26, ZSCAN9

Column: mmc2.xlsx-Table_S1-steelblue
Genes (90): ABCB4, ADAMTS5, ANKRD55, ATN1, BEX5, C1QTNF3, C7orf57, CAPN14, CCN6, CCNK, CDK2AP1, CHST14, CMBL, CPXM1, CRH, CSNK1E, CYLC1, DAP, DDIT4L, EFS, ELAPOR1, ERMARD, ESYT1, EXT2, FAM120B, FAM131B, FAM13C, FHOD1, FLOT1, FOXQ1, FRMPD4, GAB3, GBF1, GLI3, GNGT1, GOLGA3, GPR15LG, HOXA7, HOXC10, HYAL3, ICE2, IL11, INF2, IRX1, KBTBD8, KIAA1549, KIF7, L3HYPDH, LCAT, LGI4, LIMK1, LRP10, MAP2K1, MGLL, MIDEAS, MIDN, MMP15, MYCT1, NT5DC2, OPCML, PACSIN3, PHOX2B, PIDD1, PKM, PLBD2, POPDC3, PREX1, RMDN3, RYR2, SALL1, SDSL, SGCG, SHISA9, SLC22A17, SLC26A4, SLC2A1, SMTN, SOX1, ST8SIA2, STOML1, TALDO1, TBXAS1, TMEM106A, TRIO, TTC23, USP16, VDR, WHAMM, XIRP2, ZNF622

Column: mmc2.xlsx-Table_S1-salmon
Genes (426): ABCB6, ABI3BP, ABTB3, ACO1, ACTN1, ADAM9, AEN, AFAP1L1, AGK, AGO3, AGRN, AHR, AIDA, AJUBA, AKIP1, ALAS1, AMOTL2, AMPD3, ANGPTL4, ANXA1, ANXA2, AP2M1, AP2S1, APOL6, AR, ARF4, ARFGEF2, ARHGAP1, ARHGAP23, ARHGAP29, ARHGEF28, ARPC5, ATG5, ATL3, ATP10B, AVL9, B3GNT5, B3GNT9, B9D2, BACE1, BASP1, BCAR1, BCL6, BCL9L, BID, BMPER, BRD3OS, BTBD1, BTBD10, BZW1, C8orf33, CAPN2, CAPNS1, CAPZB, CASP4, CAV1, CAVIN1, CCDC178, CCN1, CCN4, CCSAP, CD44, CD82, CDC50A, CDH13, CDK14, CDO1, CEP350, CFI, CFL2, CHCHD3, CHL1, CHMP1A, CIAO2A, CILK1, CITED2, CKAP4, CLIC1, CLSTN2, CMPK1, CNN2, CNNM3, COBL, COL1A1, COL1A2, COL4A2, COL5A1, COL5A2, COLEC10, COMMD6, CREB3, CRIM1, CRISPLD2, CSRNP1, CTSB, CXCL1, CXCL2, CXCL3, CYCS, CYP20A1, DCTN3, DCUN1D3, DDA1, DDOST, DENND5A, DGKA, DHODH, DHX29, DHX33, DLD, DLG1, DNAJB4, DPH6, DPM1, DPYSL2, DPYSL3, DRAP1, DSE, DTWD1, DUSP9, DYNLT1, DYNLT2B, EBF1, EEF2KMT, EFEMP2, EGFR, EHD1, EIF3F, ELL2, EMC1, EPAS1, EPB41L3, EPHA2, EPSTI1, ERLIN1, ETHE1, EXOSC10, EXOSC4, EXT1, FAM117A, FAM171A1, FAM178B, FAP, FASTKD3, FAT4, FBN1, FEZ2, FGF5, FLNA, FLNB, FN1, FRMD6, FSTL1, GADD45A, GADD45B, GALNT10, GAS6, GBP2, GBP3, GDF5, GFPT2, GLI2, GLIPR1, GLIS3, GNA11, GNA12, GNAI2, GNB1, GNG11, GPRC5A, GPX8, GRB10, GRHL1, GUSB, HEBP2, HOMER3, HPCAL1, HS3ST3A1, HUS1, HYCC1, IGF1R, IL15RA, IL33, IL6, ILK, IMMP2L, INHBA, IRF1, ITGAV, ITGB1, ITM2B, JDP2, JOSD2, JUNB, KANK1, KCTD11, KCTD9, KITLG, KLF10, KLF7, KLHL36, KNOP1, KRTAP1-5, LAPTM4A, LARP6, LASP1, LAYN, LEF1, LIMCH1, LOX, LRRC58, LTBP2, LUM, LUZP1, LYPLA1, LYRM2, LYSET, LYSMD2, MAN2B2, MAP3K7CL, MAP4K5, MBNL1, MCFD2, MED31, MIOS, MOB3C, MRM2, MSRB3, MT-ND6, MT1E, MT1F, MT1G, MT1H, MT1HL1, MT1X, MT2A, MTERF1, MTRR, MVP, MYADM, MYD88, MYH9, MYL6, NCOA7, NECAP2, NECTIN3, NEXN, NFIC, NFKBIA, NIBAN2, NMI, NMT2, NNMT, NPTX1, NREP, NSUN5, NT5C3A, NTNG1, NUAK1, NUP205, OMA1, OSTF1, P4HA1, PALS1, PAM, PDCD1LG2, PDLIM7, PEA15, PHF11, PHLDB2, PIAS3, PIM3, PLIN3, PLXNB2, POSTN, PPIC, PPM1E, PPP2CB, PRKDC, PRR14L, PSMB8, PSMB9, PSMD5, PSME1, PTPN14, PXK, QSOX1, RAB23, RAB3B, RBM7, RBMS2, REPS1, REXO2, RGMB, RHOC, RIN2, RND3, RNF125, RNF185, RNF24, RNF41, RSU1, RTN4, S100A16, S1PR3, SAMD13, SCG5, SDC4, SEC23A, SEC24D, SECTM1, SEMA3C, SERTAD1, SERTAD3, SH3GL1, SH3KBP1, SHC1, SKIL, SLC10A3, SLC15A3, SLC16A2, SLC20A1, SLC22A4, SLC25A13, SLC25A15, SLC25A40, SLC26A7, SLC35A2, SLC35B4, SLC37A3, SLC9A1, SLC9A7, SLC9D1, SLIT2, SMAD3, SMARCD1, SMURF2, SNAPC1, SNX6, SP100, SPA17, SPARC, SPATS2L, SPCS3, SPOCD1, SPTLC1, SRPX2, SRRD, SSTR4, ST6GALNAC4, STC2, STEAP3, STX4, STXBP6, SVBP, SYTL4, TAGLN2, TANK, TAPBP, TARBP1, TAX1BP1, TBC1D17, TBCB, TEAD3, TGFB1I1, TGFBI, THSD4, TIMP1, TM2D2, TM9SF3, TMEM123, TMEM168, TMEM177, TMEM209, TMEM38B, TMOD3, TMSB10, TMT1B, TMX3, TNFAIP2, TNFRSF10B, TNIP1, TNPO3, TOP1MT, TOR1A, TOR1B, TOR4A, TPBG, TPD52L2, TPM1, TPM4, TRIM21, TRIM5, TRIM8, TRPC4, TRPS1, TSC22D1, TSNAX, TSPAN5, TSPYL4, TSSC4, TTI1, TUBA1A, TWSG1, UAP1, UBA2, UBA6, UBAP1, UBXN4, UCHL1, UCHL3, UEVLD, ULBP2, VASN, VCL, VMA21, VPS41, WDR12, WDR83, WTAP, XPO4, YIPF5, YPEL5, ZBED5, ZFP36L1, ZNF415

Column: mmc2.xlsx-Table_S1-pink
Genes (474): ABCB7, ACACB, ACOT13, ACOX1, ACSS3, ACYP1, ADCY2, AFG2A, AHNAK2, AKAP19, AKR1A1, ALDH9A1, ALG10, ALG13, ALKBH1, ALOX12, ANGEL1, ANKRD46, ANKRD6, ANKRD7, ANXA13, AP1AR, AP5M1, APOOL, AREL1, ARHGAP28, ARMCX6, ARRDC4, ASRGL1, ATG4A, ATOX1, ATP5MJ, ATP6V0A4, ATP6V0D2, ATP6V1D, ATP6V1H, ATXN3, B4GALT5, BBS7, BICDL2, BLACAT1, BPHL, BRAF, C1orf226, C2CD2, C2CD3, C2orf69, CA6, CA8, CAMTA1, CAPG, CAPS2, CASD1, CCDC110, CCDC134, CCDC163, CCDC91, CCNA1, CCSER1, CD1A, CDC42SE1, CDK5R1, CDK5RAP3, CELF5, CELSR1, CEP192, CEP83, CFAP298, CGRRF1, CHCHD10, CHD6, CHIC1, CLDN12, CLDN20, CLDN23, CNFN, CNTN1, COG1, COPS4, COQ3, COQ6, COX16, COX6C, CPEB2, CPNE3, CPNE4, CREB3L2, CSHL1, CSTB, CTSG, DAD1, DCAF13, DCDC2, DDX60L, DECR1, DENND2D, DENND4C, DERL1, DHRS7, DIAPH2, DIP2B, DIP2C, DMTF1, DNAJB14, DNAJC28, DOP1B, DPP8, DPY19L4, DST, DTD2, DUSP18, DYNC2LI1, EBAG9, EBLN2, EEA1, EFR3A, EID3, ELL, EMC2, ENO2, ENOX2, ENPP4, ENTPD5, EP300, EPHA4, EPYC, ERI2, ERN1, ETFDH, ETNPPL, EXD2, EYA3, FAABTP, FABP5, FAM135A, FAM199X, FAM234B, FAM50B, FAM91A1, FBXL7, FBXO16, FBXO32, FBXO33, FBXO6, FCRLB, FKBP3, FNDC1, FSTL5, FTCDNL1, GDPD1, GET1, GFER, GK5, GP5, GPATCH2L, GPN3, GPR137B, GPR146, GPR84, GRAMD1B, GRAMD4, GRTP1, GSKIP, GTF2A1, GUCY1B1, H2AC8, HCFC2, HCN3, HEATR5A, HELQ, HERPUD1, HGS, HOOK3, HPS3, HSD3B2, HSPA4L, HTR2C, IDH1, IFNAR2, IFNGR2, IGDCC4, IL12RB2, IMPA1, INTS2, INTS6L, INTS8, ISCA2, ISCU, ITGA10, ITPR1, ITPR2, IVNS1ABP, JKAMP, KATNIP, KCNAB1, KCNG3, KCNG4, KCTD5, KIAA2013, KIF13B, KIF3C, KLHL28, KLHL32, KMT2D, KPNA1, KRTCAP2, LACTB2, LARP1B, LAT, LCORL, LEKR1, LFNG, LITAF, LMBRD1, LRBA, LRIF1, LRRC28, LRRC4, LUZP2, LVRN, LY75, MAD2L1BP, MAGEA1, MAGEB6, MAGEH1, MANBA, MBIP, MBOAT1, MCAM, MCMDC2, MEA1, MED12, MGAT4A, MMAA, MMACHC, MNAT1, MOB1B, MOCS1, MPP1, MRPL13, MRPL15, MRPL52, MRPS28, MTERF2, MTERF3, MTMR3, MYH10, MYL10, MYO1D, MYO9A, NAA30, NALCN, NANS, NBN, NCALD, NDST4, NDUFAF4, NDUFB9, NDUFV2, NECAP1, NEMF, NFXL1, NGDN, NKAP, NPAS2, NPHP4, NPPC, NR2C1, NRG3, NT5DC1, NUDT6, NUDT9, NUMB, OPHN1, OPN1SW, OR4D2, OTUD6B, PABPC1L, PBDC1, PCMTD1, PCNX4, PDAP1, PDHA1, PDIK1L, PDPK1, PEBP1, PGBD2, PHF20L1, PHOSPHO2, PIGH, PIGP, PIK3R3, PLA2G12A, PLD1, PLEKHG1, PLEKHH1, PLS1, PLSCR1, PNMA1, POLR2K, POP5, PPARGC1A, PPIL6, PPM1A, PPM1H, PPM1K, PPP1R3B, PPP1R3E, PTDSS1, PTGR2, PUS7L, PYGL, R3HDM1, RAB2B, RAB42, RAB6B, RABGAP1L, RAD51B, RALGAPA1, RASD2, RASGRF1, RB1CC1, RBIS, RBM41, RBMX2, RCHY1, RHBDF2, RHEB, RLIM, RLN1, RMDN1, RNF139, RNF170, RNF19A, RNF19B, ROGDI, RRAGB, RSPH9, RSPO4, RTKN, RTRAF, RUBCN, RUNDC1, SAMM50, SCGB1D2, SCUBE2, SDHAF3, SDR39U1, SEMA5A, SETD9, SH2B3, SH3BGR, SH3BP5, SKI, SLC25A27, SLC2A10, SLC2A3, SLC33A1, SLC35B1, SLC39A11, SLC39A4, SLC39A9, SLC45A4, SLC7A11, SLC7A6OS, SLC9A6, SLCO5A1, SLIRP, SMAP1, SMPX, SMYD3, SOCS4, SPAG1, SPATA2, SPATA7, SPINK2, SRD5A2, SRP54, ST8SIA1, STK3, STRN3, SUCO, SUDS3, SUN3, SUPT3H, SYCP2, SYNJ1, SYNPR, TAFA5, TBC1D14, TCEA1, TESK2, TFCP2L1, TFEB, THAP1, THAP6, THNSL1, THTPA, TIMM29, TIMM9, TINF2, TMED10, TMEM139, TMEM144, TMEM14A, TMEM163, TMEM178A, TMEM184C, TMEM255A, TMEM51, TMEM68, TMX2, TNNI3, TOB1, TOGARAM1, TOMM40L, TPD52, TRAF3, TRIM61, TRIP11, TRIQK, TSPAN12, TTI2, TTLL5, TTYH2, TUBB4A, TYW2, UBE3B, UBE3D, UBR3, UBR5, UBXN2B, UGDH, UQCR10, UQCRB, URB1, USP46, VAPA, VIRMA, VPS13B, VPS8, VTI1B, WDR20, WNK1, WNK3, WWP1, XXYLT1, ZBTB1, ZBTB21, ZBTB25, ZBTB33, ZDHHC19, ZDHHC5, ZHX1, ZNF114, ZNF136, ZNF16, ZNF18, ZNF277, ZNF280B, ZNF283, ZNF284, ZNF34, ZNF365, ZNF408, ZNF518B, ZNF546, ZNF605, ZNF623, ZNF7, ZNF75A, ZSCAN22, ZSWIM5, ZXDB

Column: mmc2.xlsx-Table_S1-greenyellow
Genes (467): ABCB9, ABHD3, ACER3, ADAM22, ADGRL1, ADNP2, ADPRS, AGO1, AGPAT5, AHCTF1, AHCY, AHSA1, AIFM1, AIRIM, AK2, AKIRIN1, ALG8, AMHR2, ANAPC7, ANO5, AP2A2, AP5B1, ARFGEF1, ARMC1, ASB2, ATL2, ATP11C, ATP13A1, ATP2A2, ATP6V0A2, ATRNL1, AUP1, B4GALT2, BCAS3, BCL11A, BCL2, BEND3, BHLHE22, BIRC5, BPNT2, BRAP, BRMS1L, BRPF3, C15orf61, C17orf58, C2orf72, CALN1, CAPN11, CAPN15, CARS1, CBR1, CCDC125, CCDC142, CCDC17, CCDC47, CCDC88A, CCNE1, CCT8, CDC25A, CDH10, CDKAL1, CDKL1, CELF6, CHCHD7, CHD7, CHTF18, CLNS1A, CLTC, CLTRN, CLUH, CMSS1, COA7, COLQ, COPB1, CREBBP, CRISPLD1, CSPP1, CTPS1, DCHS2, DCXR, DDHD1, DDX3Y, DDX42, DDX55, DEAF1, DENND5B, DENR, DHX37, DHX57, DIS3L, DLX6, DMAP1, DMXL1, DNAAF2, DNAH17, DPH2, DUS1L, DUSP7, DYRK2, E2F5, E4F1, ECI1, EFNA3, EIF2B2, EIF2B3, EIF3H, EIF5, ELOC, EMCN, EPB41L4A, ERCC4, ERF, ERI3, EYS, FABP3, FAF1, FAM241A, FANCF, FANCM, FAR2, FBXL19, FGD1, FGFBP3, FGFR3, FHIP1B, FHL3, FKBP10, FKBP4, FLVCR1, FOXF2, FOXJ3, FOXK2, FOXO6, FRMD3, FTSJ3, FZD3, FZD5, GAB2, GALM, GALNT18, GARIN5A, GART, GATAD2A, GCN1, GEMIN5, GFUS, GNL2, GNPNAT1, GOLGA8A, GPBP1L1, GPS1, GRIN2A, GRPEL2, GRWD1, GSPT1, GTF3C2, GYG1, HBE1, HEATR1, HLX, HOMER1, HOXD13, HRK, HSPA2, HTN1, HTN3, IBA57, IL13RA2, ILRUN, INPP5B, INPPL1, IPO4, IPO7, ISYNA1, ITGAE, JPH1, KCMF1, KCNJ16, KCNQ3, KDM2B, KIAA0586, KLHDC8B, KLHL15, KMT5A, KPNA2, KRTAP7-1, KTN1, LAMP1, LARP4, LETM1, LGSN, LPAR3, LSM10, LSM11, LUC7L, LY96, LYAR, MAFG, MAMDC2, MAP2K5, MAP3K2, MAPKAPK5, MARK1, MAST2, MAX, MCAT, MCM3AP, MCTP1, MDN1, MEAF6, MEGF10, METRNL, METTL17, MFHAS1, MIS18A, MMRN2, MPHOSPH9, MRM3, MRPL17, MRPL32, MRPL37, MRPL42, MRPS15, MRPS17, MRPS34, MTFP1, MTFR1, MYBL1, MYC, N4BP2, NAA25, NACC1, NAP1L2, NARS2, NBR1, NCOA2, NDC1, NDUFAB1, NDUFAF2, NECAB3, NEU3, NKX2-5, NLN, NOC4L, NOP16, NOP2, NOPCHAP1, NR0B1, NRDC, NUDCD1, NUDT10, NUP153, ODC1, ORC1, OSBPL8, P3H1, PAFAH1B1, PALD1, PANK1, PARD3, PARS2, PCNT, PDCD11, PES1, PGAM5, PGP, PGS1, PHB2, PHF3, PHTF2, PIERCE1, PIGA, PLCXD1, PNPT1, POLD3, POLR1B, POLR1C, POLR3B, POLR3K, POMK, POR, PPAT, PPEF1, PPIE, PPIH, PPIP5K2, PPME1, PPP1CC, PPP1R13B, PPP2R5A, PPTC7, PRKAR2A, PRKCA, PRMT3, PRMT5, PRPF31, PRPF8, PRR5, PSMA1, PSMB2, PSMC5, PSMD12, PSMD13, PSME4, PSMG1, PTCHD1, PTDSS2, PTP4A1, PTRH2, PWP2, RAC3, RASGEF1A, RBM25, RCOR1, REG3G, RFLNB, RFNG, RGS1, RGS13, RIMS2, RIOX1, RLF, RNF217, RO60, RPS6KA3, RPS6KB1, RPS6KL1, RPUSD1, RRP1, RRP1B, RRS1, RSKR, RSL1D1, RTN4RL1, RTTN, RXYLT1, SAP130, SCAF4, SCRIB, SELENOI, SERPINF1, SERPINH1, SERPINI1, SERTAD2, SETD1B, SHQ1, SIRT7, SLC16A10, SLC25A21, SLC25A33, SLC39A14, SLC4A2, SLC7A8, SMIM10, SMIM12, SMIM13, SMS, SNIP1, SOS1, SPATC1L, SPCS2, SPIRE1, SRPK1, SULT1C4, SVIP, SYNGR2, TACO1, TARBP2, TBC1D23, TBL3, TCEA3, TCERG1, TDG, TELO2, TERF1, TET1, TGS1, THOC5, THUMPD2, TIMM8A, TK1, TKTL1, TLCD3A, TMEM186, TMEM230, TMEM41B, TMEM69, TMEM70, TMEM9B, TNRC6C, TOE1, TOMM70, TRAM1, TRAP1, TRIM24, TRIM6, TRIT1, TRMT1, TRMT10C, TSKU, TSR1, TTC13, TTPA, TUT4, TXNDC11, UBE2G1, UBE2G2, UBE2I, UNC5D, UQCC4, UQCC6, UROD, USP24, USP47, USP7, UTP11, UTP14A, UTP23, UVRAG, VPS33A, VXN, WDR4, WDR43, WWC1, XPOT, XPR1, XYLB, YBX1, YBX3, YES1, YJEFN3, YRDC, ZBED4, ZBTB39, ZCCHC2, ZDHHC11, ZFP69, ZFP69B, ZMPSTE24, ZMYM1, ZMYM4, ZNF100, ZNF195, ZNF200, ZNF256, ZNF300, ZNF318, ZNF492, ZNF496, ZNF544, ZNF560, ZNF584, ZNF586, ZNF587B, ZNF595, ZNF598, ZNF614, ZNF639, ZNF653, ZNF664, ZNF684, ZNF711, ZNF787, ZNF8, ZNF891, ZNRF3, ZSCAN5A

Column: mmc2.xlsx-Table_S1-skyblue
Genes (115): ABCC2, ACHE, ADARB1, ANKRD30B, ARF3, ATP8A1, BKGD, CACNB3, CBLN1, CCDC78, CCN5, CCNT1, CD226, CEP295, CERS6, CFAP47, CISD1, CKMT2, CNTF, CNTN3, COX15, COX6B1, CPA2, CRYL1, CUTC, DCAF12L2, DDX23, DNAAF9, DPH5, ELAVL4, EMP1, FAM181B, FBXO10, FRMD4B, FRYL, GAL, GASK1B, GBA2, GOT1, GPAT4, GPI, H2AC15, HFM1, HKDC1, KAT6A, KCTD6, KDM4D, LAMA1, MAB21L4, MACC1, MANSC1, MBNL2, MCRS1, MED17, MID1, MRE11, MRGPRX3, MRGPRX4, MYRIP, NES, NEXMIF, PCCA, PDE11A, PDHB, PFKM, PNLDC1, PNLIPRP2, PPFIBP2, PRPF40B, RAB21, RAPGEF3, RBM20, RHPN2, RNASET2, RNF212, RPAP3, SAGE1, SASS6, SCIN, SLC35A3, SLC36A4, SLC48A1, SLC4A11, SLC71A1, SOSTDC1, SPAG11A, SPAG9, SPP1, SSBP4, STARD4, SVIL, SYTL2, SYTL5, TAF1D, TBC1D4, TBXT, TESK1, TGDS, TLR6, TMBIM6, TMEM106C, TMX4, TPD52L1, TRIM9, TSPAN4, TXK, UBR4, UNKL, VDAC3, WDR90, WNT10B, ZNF385B, ZNF541, ZNF667, ZNF681

Column: mmc2.xlsx-Table_S1-darkgreen
Genes (156): ABCC3, ABHD5, AGPAT4, AKAP3, AKR1C3, AMIGO2, ANO10, ANTXR2, APBB1IP, ARHGAP44, ARL4C, ARL8B, ARPC4, ASB5, ATG7, BEX1, BMP1, BRK1, C1QTNF2, CAB39, CACNA2D3, CADM2, CAMK2N1, CAP1, CAVIN3, CCDC152, CLEC2L, CLEC4F, CLTB, CMTM6, CNTN4, CPT1A, CYP26B1, CYP2S1, DMPK, DOCK3, DYNC1LI1, EHD2, ENPEP, EOGT, EREG, ERMN, FGD5, FOXJ2, FOXL2, GAS2L1, GBE1, GDA, GLB1L, GPR39, GPRC5C, HRH1, HS6ST3, HSD3B7, IGFN1, INMT, ITGA2, ITGA3, ITGA5, ITGB5, ITGBL1, ITPR3, KANK2, KCNJ15, KCTD4, KIAA1217, KIAA1671, KLF4, KRT15, KRT5, KRT75, LAMC2, LDLR, LMNA, LOXL2, LRFN4, LRP1, LRRC2, MAGEA11, MAGEB2, MBOAT7, MC3R, MGST1, MMP26, MT4, MUC1, MYO7B, MYT1L, NAA11, NETO2, NGEF, NGLY1, NHS, NLRC5, NPC1, NR2C2, NRP1, OGG1, OLFML2B, OXSR1, PALLD, PARM1, PARP3, PCED1B, PCNX2, PCSK7, PDCD6IP, PHKG2, PKIB, PLCXD3, PLP2, PPP1CA, RAB5A, RAF1, RERGL, RFTN1, RHOA, RIN1, RRAD, RTL6, RUNX2, RUSC1, S100A11, S100A5, SCN9A, SERPINB3, SERPINB4, SH3RF3, SHISAL1, SLC14A1, SLC25A20, SLC6A6, SLCO2A1, SNX7, SOX7, SSTR1, SSX1, SSX3, STC1, STK32B, TADA3, TATDN2, TGFBR2, TMEM158, TNFRSF21, TRIOBP, TWIST2, TYMP, UBA3, VAT1L, VSNL1, WDR1, WFDC3, WNT9A, ZMAT4, ZNF385D

Column: mmc2.xlsx-Table_S1-royalblue
Genes (167): ABCC4, ADAMTS19, AHRR, ASGR1, ATP23, AVIL, BEND6, BEST3, BMP2, BPGM, BRD9, CALCRL, CALHM5, CALHM6, CANT1, CCDC127, CCDC71L, CCND1, CCT2, CDK4, CHD2, CHGB, CHRM2, CLPTM1L, CNOT2, CNPY2, COL7A1, CPED1, CROT, CSF1R, CTDSP2, CTNND2, CTSC, CXCL10, CXCL11, CYP39A1, DCBLD1, DKK2, DNAH5, DNAJC21, DRD1, DTX3, EEF1AKMT3, ETAA1, EXOC3, FOXF1, FRK, FRS2, FUCA1, GABRA2, GALNT7, GNS, GOPC, GPX7, HINT3, HIPK2, HMGA2, HS6ST2, HSD17B2, HSPB3, IDO1, IFIT2, IFNE, IL7R, IMMT, IRX4, KCND2, KLHL4, KPNA5, KRTAP3-1, LDAF1, LHX8, LIPG, LOXL1, LPCAT1, LRCH2, LRIG3, LRP1B, LRRN3, LURAP1L, MAML2, MAN1A1, MDM2, METTL1, MFAP4, MRPL36, MSC, MUC19, MUSK, MYRFL, NDUFS6, NEDD4, NEFL, NRG1, NUP107, ORC4, OS9, PAMR1, PAPPA, PAX6, PDCD6, PERP, PIEZO2, PIP4K2C, PITX1, PLEKHA6, PLEKHM1, PLK2, PMAIP1, PPHLN1, PRDM1, PSG4, PSG7, PSG9, PTCD3, PTPRB, PTPRK, PTPRN, PTPRR, PWWP3B, RAB10, RAB3IP, RAD1, RAI14, RAP2C, RBM24, RBM4, RGCC, SAMTOR, SDHA, SDK1, SEMA3A, SH3BP4, SLC12A7, SLC16A14, SLC27A6, SLC35F3, SPANXB1, SST, STT3A, SYCE1L, TBC1D32, TBK1, TCEAL7, TCF21, TENM1, TMEM25, TMEM52B, TNFRSF11B, TPST1, TRIM16, TRIP13, TSFM, TSLP, TSPAN31, TTC29, TVP23B, UBE2Z, VWA5A, WDR36, WIF1, WNT5A, YTHDF1, ZCRB1, ZFP42, ZNF512, ZNF540

Column: mmc2.xlsx-Table_S1-lightgreen
Genes (290): ACE, ACSM3, ADGRA2, ADGRB2, ADGRL4, ADH1C, ADM, AIG1, ALDH3A2, ANGPT1, ANKS3, ANO3, APMAP, APOL1, ARHGAP35, ARL2BP, ARMCX2, ATP6AP2, ATRAID, AURKC, B3GALNT1, BBOF1, BMERB1, BSG, BST2, BTN3A3, C14orf132, C14orf39, C1GALT1C1, C1R, C5AR1, C8orf34, CASP8, CCDC89, CD14, CD151, CD248, CD81, CD99L2, CDH12, CDH9, CEP126, CEP19, CES2, CETP, CFAP300, CFH, CGREF1, CH25H, CHID1, CHRNA9, CLEC11A, CLU, CMPK2, CNPY4, CNR1, COL12A1, COL21A1, COL6A1, COL6A2, COL8A1, COLEC12, COPZ2, CP, CREB3L1, CSMD2, CTSO, CXXC5, DDO, DDX60, DEDD2, DHX58, DMD, DNAI4, DTX3L, DYNLRB2, ECM2, EFEMP1, EFNB1, EHD3, EIF2AK2, ELAPOR2, ENG, ENPP2, EPHX2, ERMAP, ERP44, ETV1, FAIM2, FAM167A, FAM228A, FAM43A, FBLN7, FCGRT, FJX1, FKBP7, FXYD1, GALNS, GALNT5, GCK, GIMAP2, GLG1, GLRB, GNPDA2, GPM6A, GREM2, H1-2, H2AC14, H3C6, HACD4, HCK, HELZ2, HERC6, HHIPL1, HLA-E, HSPB6, IFI44, IFI44L, IFI6, IFIH1, IFIT1, IFIT3, IFIT5, IFITM1, IFITM2, IFITM3, IFNAR1, IFT52, IGFBP2, IGFBP3, IL10RB, IL13RA1, IL18BP, IL1R2, IRF7, IRF9, ISG15, JCAD, KCNE3, KCNK2, KCNK3, KCNMB2, KCTD12, KLRC4, KRABD1, LAP3, LBP, LEPROT, LHX9, LIFR, LIN7A, LMAN2L, LMO2, LOC728392, LRRC10B, LRRC7, LTBP3, LY6K, LYPD6B, MAGED1, MAN1B1, MAP3K14, MBTPS1, MCHR2, MED29, MEOX2, MEST, MMP2, MR1, MUC15, MX1, MX2, MYDGF, NAAA, NAP1L3, NCAM2, NECAB1, NEGR1, NID2, NXPE3, OAS1, OAS2, OAS3, OASL, OSTC, PAPSS1, PARP12, PARP14, PARP9, PCBP3, PCDH18, PCOLCE, PDE4B, PDGFC, PDGFRL, PFKL, PGRMC1, PITPNM3, PKIG, PLAAT4, PLAC9, PLEKHS1, PLPP5, PLPPR4, PLXDC1, POFUT1, POFUT2, PRDX4, PRICKLE1, PRNP, PSD3, PSG1, PTGER3, PTGFR, PTGS1, PTX3, RABAC1, RCN1, RELN, RGL1, RGS18, RIDA, RIGI, RNF141, RNF32, ROM1, RPGRIP1L, RRBP1, RSAD2, RSPH1, RSPO3, RTL5, RTL8C, RTN1, RUNX1T1, SAMD9, SAMD9L, SAMHD1, SBF2, SBSN, SEC16B, SEC31A, SEMA3D, SFRP2, SGCB, SH3BP2, SHISA5, SIAE, SLC28A3, SLC45A1, SLC9A9, SLFN11, SMPD1, SNAP25, SNED1, SOBP, SPOCK1, SPRY1, SRGN, STAT1, STAT2, STMN3, SYCE3, TAS1R1, TBC1D8B, TENT5A, TEX36, THBD, TLR3, TMED1, TMED9, TOX2, TPCN1, TRIM22, UBE2L6, USP18, VIPR1, VKORC1, VPS37A, YBEY, YIPF2, ZDHHC2, ZDHHC9, ZMYM6, ZNF227, ZNF302, ZNF467, ZNF665, ZNFX1, ZXDA

Column: mmc2.xlsx-Table_S1-darkorange
Genes (130): ACOT12, ACVR1C, ANAPC5, ANXA9, ASB4, BCL7A, C2, C8G, CA11, CA14, CAND2, CCND3, CDKN1C, CLEC12B, CMTM8, CNTNAP1, CRTAM, CS, CYGB, DACT3, DAND5, DGKG, DNAAF3, DRC8, ECM1, EIF2B1, EIF4EBP1, ERP29, ETFB, ETV4, FAM222A, FARP1, FASN, FES, FGF14, G6PC3, G6PD, GAREM2, GGTLC1, GIT1, GPR137C, GPR162, HEY1, HMOX1, HYAL1, IGSF8, IL6R, ITGAM, ITGAX, JAG2, KBTBD11, KCNA2, KCNJ2, KIAA0319, KLF13, KRR1, L3MBTL4, LINGO1, LMLN, LRRC45, LXN, MAP3K12, MAPT, MATCAP2, MLXIP, MMP17, MPP2, MRO, MTTP, MYG1, MYH14, NCOR2, NTS, NXPH4, ORAI1, OSGIN1, PAQR4, PCBP2, PHGDH, PLXND1, PPIF, PPP1R37, PRKCB, PSCA, PTGDS, PTPA, PTPN23, RBPMS2, RENBP, RFPL2, SART3, SBF1, SCAP, SCARB1, SCUBE3, SELL, SFSWAP, SLC44A1, SNCB, SOX8, SRGAP1, STOM, STRN4, STXBP5L, TBX2, TCN2, THAP4, THPO, TIMM50, TMCC2, TMUB1, TNS2, TPBGL, TRAK1, TRIM47, TRMT2A, TSACC, TTYH1, TXN2, UBALD2, UCN2, USP13, VILL, VNN2, WBP2, WDR24, WFDC1, ZNF26, ZNF385C, ZNF607

Column: mmc2.xlsx-Table_S1-darkturquoise
Genes (134): ABHD17C, ACOX2, ADGRL3, ADIRF, ADPGK, AIM2, AMMECR1, APBA2, ARHGEF9, ART3, ATG101, ATG16L1, AZGP1, B4GALNT1, BBLN, BTG1, C1orf94, CACNA2D4, CARD19, CCDC27, CCDC86, CD74, CDH18, CDK18, CEMIP2, CLMN, COL9A3, CRLF1, CSN2, CSN3, CT83, CYB5R2, DMRT2, DNAJB11, DNM1, EHF, EIF2A, EMP2, EN1, ERO1B, FAIM, FAM111A, FDCSP, FHDC1, FOLR1, FOXR2, FRMD4A, FURIN, FZD4, GPR3, GPX3, GRIK2, GUCD1, HAPLN3, HEY2, HLA-DMA, HLA-DMB, HLA-DOA, HLA-DPA1, HLA-DPB1, HLA-DQB1, HLA-DRA, HLA-DRB4, HM13, IL1RAPL1, ITGA6, KIAA0040, LARGE2, LCN2, MEN1, METTL27, MRPL47, MVB12A, MYORG, NABP2, NIPAL4, OCIAD2, OTULIN, P3H4, PC, PCSK5, PMEPA1, PMM2, PODXL, POTEM, PPIB, PRKCSH, PROSER2, PRR7, PRSS33, PTCH1, PTN, PUM3, PXYLP1, REM1, RPF2, RPL10L, RPS19BP1, SAAL1, SEC14L4, SERPINA5, SERTAD4, SET, SLC24A3, SLC26A2, SLC45A3, SLITRK1, SPHK2, SPRR2B, STK11IP, SURF1, TAF9B, TAGLN3, TERT, TESC, TFAP2B, TFDP3, TGFA, TIAM1, TMEM223, TRAF1, TRIM35, TRIM41, TRPV4, TSC2, TTF1, UBA1, UBB, UBL7, USP11, VWA1, ZNF385A, ZNF462, ZNF513

Column: mmc2.xlsx-Table_S1-darkgrey
Genes (156): ABI2, ACD, ACVR2A, ANKRD29, ATG12, BAD, BDNF, C3orf80, C6orf141, CARF, CDC42BPA, CDC42EP4, CDH6, CDK15, CEP112, CEP41, CFAP263, CFLAR, CHRM3, CLDN11, CLEC2B, CNIH3, CRABP2, CREB1, CSTPP1, CUL4B, CWC27, CXCL12, CYB5B, DCBLD2, DCTD, DKK1, DKK3, DNALI1, DOCK11, DPF2, DSEL, DYNLT5, EDEM3, ENKD1, F2RL1, F2RL2, FAT1, FBXO36, FHL2, FOXA1, FOXG1, FOXP1, GABRB1, GEM, GLIS2, HERC4, HGF, HOXA1, HOXB3, HOXB6, HOXC6, HSCB, HTR7, ID1, ID3, IFT38, IFT54, IGFBP5, IL18R1, IL6ST, IL7, INSM1, IRS1, IRX3, ISLR, KCNE4, KDM2A, KIAA0753, LPAR1, LRATD1, LSM6, MAP3K20, MAP3K5, MICU3, MMD, MRTFB, NDNF, NFAT5, NPY1R, NPY5R, NR1H3, NR1H4, NRBP1, NRIP1, NUDT21, PAQR5, PDE5A, PDZD2, PENK, PHC2, PHF21A, PHKB, PLAG1, PLAU, PLPP1, PNOC, PPP3CA, PRR16, RAB1B, RAB5C, RASA1, RASGRF2, RBFOX2, RBP1, RGS17, RGS2, RSPO2, SAMD11, SAR1A, SCG2, SCN3A, SGIP1, SHISA3, SIGLEC15, SLC38A2, SLC38A4, SMAD1, SMARCA1, SMARCE1, SMIM14, SNCAIP, SOCS1, SOCS3, SPAG16, SPATA17, SSBP2, SUMO1, TAF1A, TCF4, TCIM, TIA1, TMA16, TMEM100, TMEM237, TMEM35A, TNRC6A, TOP1, TRERF1, TRPA1, TSPYL5, TTC9C, UBE2E3, UIMC1, VPS9D1, WLS, ZNF436, ZNF573, ZNF629, ZNF75D, ZNF804A

Column: mmc2.xlsx-Table_S1-saddlebrown
Genes (115): ACSF2, ACTR3B, ADHFE1, ALDH6A1, ALPK3, ARHGAP26, ARNT2, ASB9, ATP8A2, BBX, BMP7, BMX, C6orf89, CASQ2, CD276, CDKN2A, CIMAP1C, CLCN5, CLN8, CMTM5, COPG1, CSF2RA, CSPG4, CTNNBIP1, CXCL13, EBF3, ELOVL2, ENPP1, FAT2, FBLN5, FBXL4, GATA4, GFRA3, GJB6, GLCE, GNA14, H1-4, HEYL, HMG20A, HYKK, IL11RA, INSYN1, IREB2, JAK2, KCNE1, KREMEN1, KRT14, LARGE1, LHFPL1, LRRC8D, LSAMP, LYSMD4, MAL, MAN2A2, MESD, MKRN1, MLC1, MMUT, MORF4L1, MPDZ, MPI, MPZ, NCAM1, NMB, PDE7B, PDE8A, PEX11A, PIAS1, PIGK, PIP5K1B, PLEKHA2, PLEKHA4, PON3, PPARA, PREP, PRIMA1, PTPN9, PYROXD2, RAB20, RASGRP1, RCN2, RELL1, RLBP1, RNASE6, RPN1, RPS17, SCAMP2, SCAPER, SCCPDH, SEMA7A, SERPINA3, SHROOM2, SKIC8, SMAD9, SNUPN, SP2, SPARCL1, ST6GAL1, STARD5, STX16, TGFBR3, TLCD4, TMED3, TMEM59, TSPAN3, TXNDC12, TXNDC16, TZMP1, UBE2Q2, VLDLR, YPEL2, ZC2HC1C, ZFAND6, ZNF148, ZNF536

Column: mmc2.xlsx-Table_S1-violet
Genes (104): AHCYL1, AMIGO1, AMPD2, AP4B1, ARPIN, ATL1, ATP5PB, BAIAP2L2, BAX, BCAS2, C20orf202, CAPZA1, CD58, CELSR2, CEPT1, CHMP2A, CLCC1, CLPTM1, CSDE1, CTSK, CTTNBP2NL, CYB561D1, DARS2, DCLRE1B, DDX20, DENND2C, DRAM2, EEIG2, EML2, EPS8L1, FRZB, GABRA5, GNAI3, GPSM2, GSTM1, GSTM2, GSTM3, GSTM4, H1-0, HIPK1, HOXB13, IARS2, IGSF3, IQGAP1, ISOC2, LAMTOR5, LENG1, LRIG2, MAGI3, MAN1A2, MEF2A, MOV10, NBPF4, NDUFA3, NR1H2, NRAS, PHTF1, PIK3AP1, PNKP, POLG, PPP2R1A, PRICKLE3, PRMT6, PRPF38B, PSMA5, PSRC1, PTGFRN, RAP1A, RSBN1, SELENOS, SIKE1, SLC22A15, SLC25A24, SLC26A9, SORT1, ST7L, STRIP1, STXBP3, TAF13, TFPT, TMEM167B, TRIM33, TTF2, TTLL6, UBE2M, VANGL1, VAV3, WARS2, WDR47, WDR77, XKR7, ZIK1, ZNF350, ZNF444, ZNF470, ZNF480, ZNF579, ZNF581, ZNF616, ZNF697, ZNF765, ZNF766, ZNF776, ZNF814
